Paper: PMC5670244 (part 6 of 24)
Source: Rummagene, which extracts columns of genes from supplementary tables. Genes are given as human symbols even where the study used another organism, and not in the table's order.

Column: 41598_2017_15221_MOESM6_ESM.xlsx-GlattOut-Unnamed_47
Caption: The constructed network contained 21**5**  Supplementary Table 5
Genes (1562): FCGR2A RNF40 DCTPP1 CANT1 SLC25A26 TOR1A MREG DCTN5 PLEKHB1 DPH6 NEDD1 HECA HCLS1 TUBG2 SPTBN5 POLR3E PRR14 RTTN SOCS3 RPS15 ZNF84 PTAFR PRKX SETDB1 FAM120A ZNF507 THAP12 NFIL3 RBMX COG2 RSL1D1 USP19 UBE2B VWA5B1 GPR155 SEC23A KNOP1 HSPBAP1 TGIF2 PMF1 ITCH STARD4 SUMO2 KLHL7 LAPTM4A MAP3K13 MARK3 PTBP1 TRUB1 RPAIN URM1 ZNF512B RFC4 PDIA3 PHF12 TXN TRIB2 SLIRP SRSF4 USP16 CBLB PIN1 FAABTP PSMD5 SPEG RAB11FIP1 RPS21 KIAA1143 NAP1L1 IKZF4 NCOR2 PRPF19 RIOX1 RELT IL1RN SOCS2 CAVIN2 QSOX1 INMT TMEM184B UBR2 SBNO2 RNF10 RSBN1 NDEL1 SF1 ESF1 HSPA9 PRPF39 TLE4 ZMIZ1 KPNA2 ST6GAL1 PRPF31 DCK NUFIP1 DYRK2 TMEM140 ZNF175 MTIF2 ARMC1 OSTC MYLIP LRPAP1 TRAPPC8 MLH3 RASSF5 GNPNAT1 REXO2 ZNF519 TTC7A PILRA XPR1 PIGW GAB2 DYNLT1 FLCN HCAR3 CCNK SPRYD4 NATD1 PLIN3 RRM2B CMTM6 ST8SIA4 RSBN1L SUSD3 TSPAN13 GORASP2 MAML3 TAF6 ORM1 MIER2 FSTL3 TLCD2 PCIF1 LYN WAS RLIM PKIG CAMTA2 RAP1GAP2 NUTF2 HOOK1 STT3A YTHDC1 PNISR FAR1 IFNGR2 TIMM8B LILRB4 DNTTIP1 MED28 TTC14 PRDM15 CLOCK TSR1 STYX COX10 DENND3 PGM1 ZNF529 ZNF34 CXCR4 LTV1 TMEM127 POM121C SPART ETV6 TWF2 COQ10A PSME2 PEAK3 TNIP1 SYNCRIP KCNA3 ECI2 PPP4R3B SLC39A6 NADSYN1 C8orf33 RALGAPA2 KIF21A RUSC2 HNRNPH1 STAT6 VCAN CLIC1 MYH9 SYNJ1 NADK2 IRAG1 TOR2A SGK3 MYO15B ORC3 BCL6 DDX28 GCC2 PPP1R13B NSMCE3 ZNF225 PAK1IP1 TUT7 RNF216 GTPBP8 FLAD1 GAB1 UBE2E1 NIPBL FAM162A FBXW8 TOPORS SIGIRR TRIM7 MYLK3 SCPEP1 TSC22D4 ZNF445 NOL10 PRAG1 SEC14L5 RHOF ITGB3BP RNF125 ZNF644 SUPT16H PTK2B ITGB5 PEDS1 TMBIM4 LRIG2 LY96 CCPG1 HCST RELA PIP5K1A IQGAP1 SREBF1 LRRK2 SH3BP5L NUFIP2 PLIN2 NSMCE1 KIAA0586 SRSF11 NCAM1 UBE2W FBRS RGL2 CLASP2 PTPN12 DYSF MYL12B UBTF MCTP1 PPP2R3C NOL11 NTAN1 BKGD TMEM45A RITA1 NF2 RASGRP1 TIMP1 UGT8 DDX39A SPATA13 HNRNPAB RFFL FCGRT CD302 MARK2 RETREG2 MOGS SYNGR2 NOP58 SYNE1 ARAP3 CDK19 LCORL MAP3K3 ZNF337 ABRAXAS1 ZC3H11A YIF1B EML5 DVL2 RRN3 RARS2 TRAPPC9 NOP53 ZNHIT6 UBAP2L INKA2 CD81 XIAP SH2D1A SLC46A2 GPS2 CEP57 FAM13A MBD6 TMCO6 TOP2B RAB15 RGS19 RGS14 SPEN FOXN3 PTGDR2 TMEM222 RABL2B FASTKD2 B9D2 PPM1B RIC1 NPEPPS DIS3L MIDN STRN4 GPR18 RPS19 MDM2 RANBP6 FAM114A1 MDC1 NEK7 URI1 CEP170 CCDC51 MTMR10 TMEM154 TNFSF13B SIK3 NUAK2 KCTD12 FKBP1A TNKS2 BRMS1L PDS5A UQCRH MIA2 UNC13D TBC1D23 LRCH4 EIF3G RASGEF1B YIPF4 PRADC1 UBE4B CERT1 PPP1R10 COPS7B LBH ZNF582 FAM120B RALBP1 PPM1A CFLAR USP24 SLC35F5 DNAJB6 TALDO1 TGIF1 ZNF76 ZNF780A TMBIM1 BPHL ZBTB4 LCMT2 RPL30 SH2B2 RUFY2 GLE1 KIF27 TMEM115 RPL36A PAQR6 SLC75A1 HEATR1 ATP6V1E1 UHRF2 RPL35 RAB11A DDX47 LIG1 NR2C1 GPX3 HLA-E IRAG2 SNX22 MBOAT7 TADA3 EIF2B1 WIPF2 ZNF518B RAB21 PREX1 FBXO11 VBP1 TAF1B RB1CC1 PFKFB4 NUP43 STXBP2 ZNF28 PPTC7 MIER1 ZDHHC12 PACSIN2 CSNK1A1 TYK2 ZNF773 LIAS UBLCP1 XPNPEP3 RPL17 ZFP82 FRAT1 YPEL5 TAF1D ZNF430 TLR4 MLXIP LIMK2 DEF8 FMNL1 LPGAT1 TMEM161B ZNF267 NOC2L TCAF1 MTDH PLAUR TSPYL4 TMEM150B ZNF22 RAB7A USP21 SLC41A1 RPL22 SP1 NDUFV1 ZBTB7B WDR89 YWHAQ EIF4A2 RPS7 CBFA2T2 DIMT1 DDX10 RORA TLE3 SDAD1 DDX3X PLEKHG1 TFEB DAZAP2 CHD6 DRG2 CNPY4 NAA30 PSMB2 PARP3 CDKAL1 NECAB3 RPL23A VPS13A ZMYND11 MARF1 PPP1R12A DNM2 RP2 KIDINS220 KLF12 DDX24 RUSF1 PTCD3 ZNF512 CYB5A RPS13 DPF2 MCCC2 TLN1 POGLUT3 ZNF697 TMEM70 PPP2CA NR1H2 UBA1 SIGLEC8 PDGFD RBM19 DLG1 TLR1 TIMM8A PGAP2 GMIP S100A4 TMEM50B SGMS2 KIAA0232 FCHO2 H2AC6 ZNF268 DCAF1 PRKAR1A S1PR4 MIER3 GALNT4 SAMD8 MAB21L3 SLC46A3 ZNF230 USP5 NIT2 HIRA TYW3 CWC27 RBBP5 DND1 NDUFC2 INPP5F ZNF782 PLCG2 CEP126 KICS2 SCAF1 RPL34 ZNF93 EPHB1 WDFY3 RAP2A PRR3 USP34 NR1D1 FHDC1 GPBP1 RASSF3 ZNF746 DENND10 PNPLA2 CARNMT1 NAF1 HCFC1 SAMHD1 GOT1 FYTTD1 EIF2B5 ZNF540 NPM1 SHPRH SSB TMBIM6 FBXL13 SLC25A36 SNRPB RAB24 CDC23 NOL9 SH3KBP1 EIF5A SEC31B STX3 DPP7 CAB39 PHF2 PDCD11 SIGLEC9 CCDC91 SPI1 OXCT1 LMNB1 MTERF3 ZRANB2 DHX30 P2RY13 SLC26A11 SEPHS1 PARP1 IFT25 ITGAM DCTD RALGAPA1 GRK6 BTNL8 NFAT5 SCYL2 PELI1 CSTPP1 LRTOMT RPL24 NUP58 TRAF6 NCF2 SECISBP2L RPL15 BCL2A1 DNPEP SNX13 C15orf62 TOGARAM1 RPS6KA1 KPNB1 SH3BP2 CFAP298 SEC62 SCN3A ITGB3 NTHL1 PTGR3 PRSS23 RAMAC FAHD2A MKS1 RPS6KA4 ITFG2 IMPDH1 PTGES3 PIK3CD ITPRIP INPP4B BPNT1 MSL1 RAB1B DROSHA TECPR2 CKS1B FYCO1 G6PD NCLN CDK5RAP1 MTERF1 GLOD4 FYN ZFTRAF1 REPS2 RANGAP1 NFX1 SP3 NSUN2 SPAG9 NARS2 SHOC2 KIF13A LRRFIP2 HGH1 RPL19 EGLN1 WDR26 ZNF441 FAM53C SPATA6 MTA1 YWHAE TRAF5 ZNF302 RNPEPL1 EIF2D PINK1 NAPG ZC4H2 YARS2 PSMD1 TSGA10 STAM2 TRPM7 NAIP MAP2K3 TRIT1 RPS23 CEP290 CCT4 DEDD2 TSR2 SETX STAT3 DDX27 RAD51B CEACAM3 MAK HMGB2 GIT2 SLC37A3 RHOA TMEM97 CCDC88C RNF169 CPEB2 SGTA SF3B5 GRB2 RHOT2 KPNA4 TCERG1 TBCA DNAJC27 MTMR3 VASP TMEM106C GIMAP7 TFE3 TOMM22 TUBE1 PRKCD UIMC1 MARK4 KCNN4 CCNJL ZFP36L1 PLSCR3 IDO1 ZNF652 RBM47 PGK1 KIF20B WDPCP SMPD3 KIF3C SAP30L RERE PHPT1 OS9 SEC22A LARS1 HIRIP3 RARA LIN52 INTS9 VAMP3 LYRM2 MAPK1 STOML2 TLR8 PHETA2 ZAP70 PRMT2IP USP1 RPLP0 PACC1 RAD50 DEXI RAB33B BRI3 SLC15A3 PMPCA EPRS1 F11R TET2 MAP7D3 PLRG1 RPL11 IGSF8 ULK1 SEMA6C KLHL15 RASGRP2 CCDC66 STAT4 PDPK1 BLTP3B RPL31 TM9SF1 ZDHHC18 PPAT TNRC18 AIRIM SREBF2 FOLR3 RAN ZBTB35 FAM193A SUMO3 COQ10B QSOX2 PGD MALT1 SNRNP200 NAA60 SPIN3 SGSH GAPDH SRPK2 HADH MPDU1 VSIR GIMAP6 PRKACB MYPOP PNMA3 UBE2O NUP153 IDH3G NFE2 PALS1 RBM43 CROCC ZNF136 SDF2 F2RL1 CCDC25 PRKD3 KPNA1 EI24 NOD2 MYO1F RPS14 ST6GALNAC2 PRKCZ ZNF831 CNST PCSK7 ZNF561 TMEM134 LAT IL6R KLHL3 PRC1 MSN MYEF2 RAI1 SMU1 PNPLA8 TOPBP1 NGDN KARS1 DDX20 ITGA5 DYNC1I2 ZNF148 HSD17B11 NID1 TNK1 IRAK3 KIAA0319L SGK1 RUFY4 SOS2 COIL GORAB DICER1 STMN3 ZNF142 SIRT7 RPS20 VSTM1 NECAB2 NMI CA4 UPF1 KNTC1 ZNF146 BBS4 MED13L ZNF75A RAPGEF6 LSG1 BDP1 ETF1 ZFTA B3GNT5 FCMR MIX23 RNF149 LNX2 MICAL3 WDTC1 FTL KDM6B STAT5B TAX1BP1 POLR1E IL17RA HCK TMSB10 MTR THNSL1 GLT1D1 SDF4 SSU72 RAB33A STXBP3 SRSF8 S1PR5 ZNF451 STK40 RAB5B RANBP2 TRIM25 WBP4 RPS27L DENND5A RIN3 NBR1 TAF5 ULK2 SH2B1 CIAO3 DBNL SLC19A1 POLR1C HEATR6 CLEC7A STT3B CXCL16 SF3A2 STAU2 FAM3C SEC31A SORL1 KDM5D MRPS24 UBAP1 PKHD1L1 PAX5 CFAP58 PAPOLA NAA15 TMCO1 MARS2 SUPT7L C16orf54 PHF6 HHAT GALT DPAGT1 FUT7 MYBL1 SHISA5 RAB27A KDM4B MED31 RBBP7 HEXA ZNF318 OSBPL2 CXCR2 TMEM109 RTN3 XBP1 RHOG DCAF13 QTMAN ZCCHC17 TOP1 MOV10 PPP2R2B TUBB HECW2 LY9 CDC50A KRCC1 MXD1 FBXO31 COP1 RAP1A KLHL21 WWOX NUP214 GDI1 KIFBP NOC4L CYBA GPR160 FXR2 PLXNC1 TSEN34 PTPN4 GTF3C6 PITPNM1 TNFAIP6 CKAP5 ENO2 FGL2 GBE1 RAB31 USPL1 ZFP28 DNAJC19 USP9Y CIZ1 CREBZF DOK3 UBQLN1 CLDN9 GRINA SIDT1 IL4R RBP7 PELI2 HINT3 DENND11 CASC3 KRI1 PUS7L FCER1G LANCL1 PDLIM7 RBM26 HINT2 SMC6 JAK1 EXD3 ZNF775 DHX34 UBA5 PBX4 PBX2 FRY ZNF91 GLA ZBTB34 MYL12A TGFB1 FBXW7 ZNF251 POLD2 DIP2B SSBP4 SEMA4A MKRN1 HCFC2 GCA CYB5B IPO11 ATP6V0D1 MAP1LC3B2 MYCBP2 SECTM1 CNN2 SMAD4 SMAD7 FLOT2 NUMB ZNF564 ZFR KLHL8 SMARCB1 MYO9B ZNF133 GGCT RNF24 PSMD12 RGS2 SH3GLB1 PPIA ITM2A MICAL1 RNF146 FGD4 ZNF511 SERPINB9 RALY TBL1X RALB PRRC2A ZBTB24 TSPYL2 CSF3R TNS3 CHIC2 GNB2 GSK3B SLC43A2 NCBP1 TMEM128 NINJ1 ZNF385A RAD21 XPO6 PSEN1 RPN2 ZC3H3 GPI MAST3 GGT7 CDIN1 SEC14L1 ZNF567 PPP1R18 MDH1 NUP205 IP6K1 PARVG P4HA1 FLII PPP1R15A ZNF623 IL2RB KBTBD8 CHSY1 ZNF160 RCN2 CD6 YIPF1 CAND1 STARD5 ZBTB33 H3-3B RAB8B CLIP1 STK39 CYTH4 THG1L MRPL32 RPF1 RAB22A CHMP2A SRPK1 MAML1 RASSF2 TNFAIP2 LMBR1 LAMP2 NIP7 CELF2 RPL21 CMTR2 CALML4 SRSF3 MTF1 PIK3CG NME3 IFT38 METTL18 SLC30A6 NACA IGFBP3 ELOVL5 CPT1C SACK1G LTBP2 ZNF33A PPP1R12C RPS12 PPOX NUS1 TBC1D4 FKBP3 NUDCD1 MAP4K4 MYNN XYLT2 DDX18 PAK1 KLF7 IRS2 IPO9 SNRPC VMP1 UBA2 CHIC1 S100A9 UBE3C CAMK2G TMEM214 NSMCE4A PORCN UBTD1 NRBF2 TMEM156 XPO4 CCNC NAGA CUL3 BASP1 PRKCQ TMUB2 NAP1L4 TPD52L2 TRUB2 PPP1R15B THOC1 LRRC1 SIAH1 BTN2A1 NBEAL2 TRIM21 TMOD3 CMTM1 EP300 CENPU HLA-DOA CETN3 PLEKHM3 MTCP1 PPP3CA DPH2 LMF2 PPP1CA EID3 SWAP70 TUBGCP4 HMGCR IER2 SUSD1 OPTN KAT6B SUB1 RDH11 TMEM87A USHBP1 RPL26 MS4A6A NDRG1 TMEM64 PHF21A EPM2A SLC9A8 IDE WBP2 GSN STAG2 VPS4B S1PR1 SLC12A9 RBMS1 SLC12A6 HSF2 NDUFAF4 PIP4P2 C18orf54 WWP2 LASP1 PCYOX1L NFE2L1 HIPK3 KDM3B F5 PDE8A TMEM167A SRP19 HRH2 FAM174A SLC25A35 INTS3 SIRPA CEP63 MEGF9 SMARCD1 BRD8 NCSTN R3HCC1 TBC1D1 SLC38A1 NCAPD3 GABARAPL2 RBBP4 CCT2 NFAM1 UTP20 GPX7 RASGRP4 PXN MCRS1 PECAM1 LRFN1 ZCRB1 CD63 CAP1 RNF19B PAFAH1B3 ZDHHC9 SYNGAP1 RPS6 NOSIP POLE TTC38 GIGYF1 NOTCH1 DCAF4 SUMO1 RPLP2 NDUFA5 PRKACA RCE1 RBM38 BICD2 CRBN PDCD1 CORO1C LRRN3 BICRA CSF2RB BCL10 USP28 PHIP NCOA7 SLC38A12 CREBBP TEF TOMM70 TUBA8 WASHC4 LGALS3BP RNASEL TPCN1 SLAIN1 LRP10 PARP6 FRMD8 CARMIL2 PXK TXLNG SLC35D1 PYCARD CEACAM4 ROCK1 LONP1 RAB5A USP32 EXD1 KIAA1671 WDR31 JKAMP REEP5 MOB3A VCPIP1 WASF2 MAPK13 SCARB2 MTX2 RAB5C ZNF649 TSPYL1 KAT5 KDM7A C5AR1 IER3IP1 GOLIM4 MCAT NRIP2 SOD2 UBIAD1 ZNF79 PDE4C SCAF11 MRTFB MINDY1 ZER1 LSM5 TGFBR3 TASOR SSH1 TMEM120A NCKAP1L MED24 PSAP INTS6L PTPRA HABP4 SLC2A3 RPS18 CASP8AP2 CYRIB KIF5B SNAPC2 RPL23 MRPL2 RAF1 SDC2 RXRB SH3YL1 TMED10 HIF1A METTL3 SF3B3 UNC119 MRPL48 CBX5 TMEM59 RARG MTCH2 MRPS2 TESK2 TFDP2 EIF1B SMARCAD1 MED25 PKN2 MRPS27 TTYH3 NUCLEOLIN BMAL1 KAT2A TMED7 LCK UBXN2B HOOK3 GLUL RAB2A TNFRSF1A N4BP1 PTEN PNMA1 RPS4X CDK5RAP2 RPL13A GNL3L ZNF608 RASA1 MPI FARS2 BANP MED13 IGF2R GOLGA8B LARP1 LRRC4 YPEL3 PRDX5 MAFG RAB1A TAP1 ATR RAB35 RMND1 GDAP1 RGMB SPTY2D1 UBE2N RPL36 TATDN1 RBM25 PLB1 MAP3K4 TIMCC PSMG2 EHBP1L1 NUDT21 ZNF24 HSD3B7 FCRL2 NOLC1 RHOH MANBA SEMA4F CTPS2 EGLN2 DHRS7 TREM1 SDCBP SNX18 STAP1 CHD1L RRP1B RPS27 PARP8 PELI3 DRAM1 SIPA1L1 CAPRIN2 SERPINB2 SFXN5 FRAT2 PHF20L1 ITPA SACS GLIPR2 ATXN10 RNF130 FOXJ2 HDDC2 RFNG GGA2 PITPNA GEMIN2 CHUK TSG101 SUV39H2 MTA2 HSDL2 NCBP2 PIGY PHC2 ZNF586 BRD4 LSP1 RCOR1 UBN1 SH2D3C CTBS FIG4 NEURL4 PLAC8 RNF44 PRKCSH ELP4 PAIP2 ZNF784 SNAPC3 RXRA TUBB1 TTC3 PUM3 KBTBD2 DDX54 BIN3 TIMM9 PAFAH1B1 ATOSB TAOK3 WAC PCGF6 SERINC1 COPS8 NFATC3 PA2G4 PRR12 TMEM71 SAP30 PITRM1 SSR3 SELENOT YIPF3 KCMF1 NCF4 DDHD2 GYG1 FBXL20 DHX36 NUP210 ZSWIM6 WSB2 SELPLG ZNF213 PNKD ATP6V0B RNF111 CTU2 GSPT2 NDUFS5 PMVK PCNX2 HEBP2 CEP19 SSBP1 GNS SSBP3 NUDT5 SLC39A14 FNIP1 RPS6KA5 SYNRG OVGP1 TANK TPP2 PPP4C NUP98 PYGL OSBPL11 ZNF549 PTPRCAP HDHD2 ZNF516 NUP188 ZNF587 HNRNPK SOX13 PLCG1 JAKMIP2

Column: 41598_2017_15221_MOESM6_ESM.xlsx-GlattOut-Unnamed_49
Caption: The constructed network contained 21**5**  Supplementary Table 5
Genes (1514): HIPK3 SPPL3 PHF12 DHRS3 TRIM37 RPL26 XRCC1 ZNF664 CSF2RB UBE2E1 DENND10 NBR1 TOPBP1 HSD17B11 TMOD3 CANT1 TGFBR3 RP2 COTL1 RAB5A TES HCAR2 SOS2 TMEM86B NUP107 NFKBID TM9SF2 TRMT11 DCP2 WBP2 WWP2 MRPL4 ZNF133 CARNMT1 PTEN MEI1 RCE1 CHST15 DPF2 ELK1 VPS8 TMEM205 OSBPL11 ZNF644 ST3GAL2 PPP2R5A JPT1 LEO1 S100A9 BID RNF185 NADK2 MYO1F DEDD2 CHMP2A PANX2 FRAT2 TMED1 TRMT1 RAB11FIP1 RAB5C HK2 SUPT4H1 PIGY SQOR DHX15 ZNF34 TLE4 TBC1D14 TBC1D20 TPP2 USP5 FAM120AOS PTPN23 TBXAS1 SLC41A3 TMEM127 CSTF2T CDA CCDC191 H2BC18 OXCT1 TFRC TRUB1 RPL35 TFE3 TOMM20 LMTK2 GREB1 SEMA3C TIPE2 NIP7 WDR27 ESS2 PLSCR3 KLF12 RNF220 NBN PLAGL1 EXTL2 ENTPD5 PLCG1 PCMTD1 TRAPPC12 PSENEN MTERF2 GABARAPL1 CTNNA1 HSPA9 RPL17 STS RLIM ODC1 RPL24 TMCO4 NADK PRKAR1A PIN4 DDX24 FCRLA CREB1 HBP1 ATP5MK LRRC1 RPP38 SPATA2L ZDHHC18 PRF1 PELI1 DMAP1 DOK1 KBTBD2 ITGB5 DNAJC3 TBC1D3F EIF2AK3 USP1 GDAP2 UBE2W IRS2 HCK DDX3X KCNQ1 UBXN2B INTS7 NAB1 MAU2 SCMH1 SPOPL FRAT1 CELF2 DPH3 LRRCC1 BRD9 WDR89 UBL5 RAD21 KIFC2 ZNF540 TRIM21 SCIMP LYN GAPVD1 WDR75 RNF24 PARG ZNF529 SLC66A3 PRPS1 TBC1D2 RXYLT1 GRK6 TSPYL2 JKAMP EFHD2 PYM1 MDH1 GRB2 PAICS WDR55 PTCD3 VAMP8 RPS13 DHFR2 CYP2D7 MPP1 POLR3D PFKFB4 TTPAL PIGB DCAF1 CAPN1 WAC TADA2A TSEN34 SMNDC1 IFITM2 NAA40 HGS MEGF9 TAOK1 SHOC2 PYGL TRPM7 PMS2 POLL POLR3A NOP56 ELF2 GTF2H5 NUDCD2 GAB2 ARPC1A UNC13D SMAGP PPP1R12A MKRN1 NFAM1 EIF4A2 GALNT12 FBXO5 OGFR MSN PSAP GRB10 LSP1 COL7A1 BACH1 NUDT16 YME1L1 ZNF354A SACS SLC12A9 ELAC1 KAT6B TNFRSF1B NAA30 SF3B3 NGRN NOL8 HAL CNOT9 MBP YPEL5 RANBP6 PSMC1 PAFAH1B3 NIPBL RASSF3 STK38L DGCR8 MCM4 ERP44 LRRC40 TNRC18 KIAA2013 NKG7 PTTG1 ZNF175 SH3BP2 UBE2O HLA-DOB WARS2 NEU3 FBXO11 UBASH3A TMEM229B CASP4 MFN1 RSL1D1 IQSEC1 RGL4 GMIP PRKACB RBMX2 HLX SESN3 RAPGEF6 ZNF45 OSBPL2 SRSF2 KPNA5 RAPGEF1 VDAC2 CCDC88C MAPKAPK5 HSBP1 ZNF507 ZNF146 SETD1A RIN3 CAND1 RIC1 BBS12 COX6C GEMIN2 SHISAL2A CFAP58 ITGB7 MTMR3 PHF10 CTLA4 DLG1 SRGAP3 GCSAM RAF1 NCBP1 LARP4 MMS22L ZBTB25 MED29 GRAMD2B ILF2 RFNG CHIC1 DNMT1 MAPK14 WHAMM TIGD5 MYO1G SMARCAD1 GPATCH4 ZNF766 TOR1AIP2 TERF1 RPS6KA1 SFMBT2 MTA3 GAB1 ZNF512 CYRIB CUL4B SCYL2 LIMA1 COG7 RFLNB MYO9B PRPF39 RHOG PRMT9 MLLT11 PLEKHO2 B9D2 UBAC1 NPTXR DENND5A ZER1 DDX55 DENND3 SP1 MTA2 CNTRL PDPK1 RAB27A ZNF280C ULK1 DGLUCY ZCRB1 RAD50 CEP85 SLC4A7 BCL10 DNAJC24 PTPRCAP RPL4 DCTN4 STAT6 SAMD8 TNFRSF10C RADX ZNF14 VAMP3 CEACAM3 CHMP1B PRDM2 IDO1 PTAFR PAN3 ARF1 PLIN3 SELPLG SLC2A3 SLCO4C1 TRIM38 MIER1 LPAR6 POLDIP3 OTUD4 TLE3 C15orf62 UBTD1 NEMP1 KIF5B PRAG1 GLA MAP7D3 RBM39 WDR45 METTL16 PIP4K2A WAS UNC93B1 KCMF1 CENPH RIC3 RNF139 SF3A1 FARSB RHD PTMA KRI1 PSMB7 NDUFB5 ZNF436 CELSR3 ADGRE3 NDEL1 STAT5B RBM23 CD52 NRBF2 IMPDH1 LIMD2 RPS14 PEX11B RPS23 IARS1 LACTB ITK MRPL28 SUPT6H SNX13 UPF1 ATP6V0E1 NCALD WDTC1 FLYWCH1 RPS8 DOCK2 DDX47 IFRD1 KPNA4 KRR1 SGSM3 MTREX MAK SH2D1A PIGM TNFRSF25 RUNX3 SRCAP SUCLA2 TOMM70 DNAJB6 UBR2 PTPN14 HK3 TOX TRAM1 ZC3H15 MCCC2 ZNF550 ITPRIP RPS29 PPP1R3B C1D SYNGAP1 SLC26A2 SUMO1 ESYT1 ZAP70 CEACAM4 FTL PTBP3 PINK1 N4BP2L2 GIMAP7 ST3GAL4 RPL32 USP14 CARD8 QKI LAMP1 CLOCK CSNK1D GNAI2 BRWD3 PIK3CD ZNF589 TMEM138 ZNF385A SNX30 ETS1 CSTF2 CTBP2 EIF2B5 PAAF1 NAIF1 POLK CFLAR TASOR COX10 RAD54L2 EIF4G3 OGFRL1 CAB39 RAB8B SEC22C H3-3B STAG2 LASP1 SELENOI FBXO21 MGAM TUBE1 SYPL1 IRF2 COG2 NUMB LRRK2 DGCR2 PLXNB2 NNT HADH PIEZO1 KPNA1 POLR2E LTBP2 TCF7 PRKCD RAB1B FHDC1 SLC49A4 FAM53C IL5RA WDFY1 NOP14 PPIA IER2 PNMA1 HSH2D METTL5 SBNO2 UBE2N DHX30 SIGIRR RNF125 RNASEH2C ADGRG3 PDCD11 TRIM25 RIT1 MOSPD2 GFM1 RAB32 SELP PA2G4 STRN CD53 ZXDA THAP11 SKIC8 TLK2 TRPV1 LSM7 HIP1 SOD1 TMEM64 LRPAP1 LANCL1 P2RY13 FNIP1 PRR13 NCF2 NRCAM RNF40 TUBA1A ORC4 TBC1D22B RTF1 NUCLEOLIN PPM1G CLEC4A TIGD3 TNFRSF1A IGF2R KDM3B SPTAN1 ZWILCH ZNF358 PHC2 BECN1 NDUFAF3 ZNF571 CHD1L SENP7 PREP RHEB XPO6 MSL1 MED11 MAP2K3 MIMS1 GTPBP4 TMEM107 TRAPPC5 GOLPH3L LYRM4 MOB1A SNRPD1 NME3 TAF5L ICAM3 SLC14A1 CLEC7A BEST1 NBEAL2 PRP4K PNP MAP3K2 RXRA OSGEPL1 ABRAXAS1 RARA UCHL5 YIPF3 PEX13 NEDD9 RPS10 PPP6R3 HNRNPA1L2 UROS SELENOO PMVK PPP2R2D UFSP2 COIL KIDINS220 ZNF800 ROCK1 FBXL20 CYRIA PLXNA3 TMBIM6 SEC14L1 DPEP2 WRAP73 SPI1 BMS1 ECH1 TMEM71 S1PR1 RPL7A MAST3 TALDO1 CCDC91 SMYD5 UBE4B FGD4 SBDS GGA3 ZMPSTE24 RPS15 TTC27 SLC50A1 KRAS SNRPB SLC30A4 ZDHHC7 GBA1 MAPKAP1 BTG2 PHF20L1 SH3TC2 SLC38A1 NUAK2 EEF2KMT POLE3 NECAP1 JAK3 HOXB3 NOL11 CSGALNACT2 COXFA4 SLC43A2 NCK1 UNC119 MS4A1 PIK3C2B FGD3 STX3 RPL13 NONO RAP1A IL1RN RBM26 TRAF1 NGDN LMF1 CERT1 NUBP2 ZNF140 ICOS SIKE1 KDM6B RPE HLTF LAT RCBTB2 PWP1 DDX50 ZNF460 NFIL3 KDM1B PDCD10 IFFO2 PTPN12 RPL36A MOCS2 RPS4X TTC33 GGT7 UBAP1 TLN1 RALGPS2 PPP1R3F FGD2 SMCHD1 GNB2 PPBP INTS3 BTN2A1 TBC1D2B RBBP7 SIRT7 SCYL3 TMEM234 RAB7A TPD52L2 TLR1 UBA1 NDUFV1 TRAF7 RTN4IP1 TSC22D4 STAT3 RPAIN RNF6 SCAF11 AIRIM ATXN7L3 SEC63 HAUS1 SLFN12L NCF4 TMEM97 LSM10 CDKAL1 ZNF350 EPS15L1 TRAF6 ITPRIPL1 CDC42EP3 TIGD7 VSIR PTP4A2 RPL19 CARMIL2 PSTPIP2 JMJD1C ZNF546 IKBKE RAB21 SNX5 TMEM167A ATR MX2 CCR1 SLC25A37 SORL1 GNL3 CXCR1 RTN3 INO80E XRN1 EVL RPL23 PPM1D HDHD2 SLC16A7 PELI2 RNF44 TOR3A GPD2 CROT HIRIP3 PDHX SP4 PRADC1 ZNF276 DGAT1 CHMP3 MBOAT7 HINT2 PHB2 RAMAC TCHP ZFYVE16 ZNF518A EIF2B4 HMGCR SLC19A1 STAT2 TYMS RINT1 PSME3 CNST SKAP1 LGALS12 NUP58 DYRK1A RBM38 MATR3 GSS ZBTB7B GMFG SMURF1 FAM78A FAS RGS2 PUS7 CD46 NFE2L3 KDM4B NVL STX7 TNRC6A DRC9 RBM47 PREX1 UBIAD1 FKBP1A SEMA4B TBC1D15 SUZ12 LYSMD4 SH3RF3 TRAPPC8 TMEM164 RPS27 NOP2 TMCC3 SCAF1 MTMR10 WDR26 TNFSF10 LPCAT3 TOM1L2 CIAO3 PPM1A MIA2 RB1CC1 HNRNPR KIAA1671 GLOD4 COQ4 BIN2 MRPS7 VENTX CD96 EXOC3 MARS2 OSTC ZEB1 TRAF5 CYP2U1 GPSM3 TOMM40 ZSWIM6 LAMP2 FAM8A1 USP35 FNDC3B NEK1 THOC5 ZBTB11 PGD SPN RASSF1 EIF2S3 CCNDBP1 SH3GLB1 GNA15 GYPC SSB LPIN1 NAT10 NAA35 SLC25A6 PURA NECAB2 CAMK2G LRPPRC GLRX3 ZNF248 RBM41 N4BP1 PTOV1 QPCT CYBC1 LCK STAP1 RPS4Y1 RGS19 TKT ZNF569 NUP85 ITPKC UBA2 OAZ2 INTS6L S1PR5 P4HTM CLTC UBR4 ZNF79 MCM3 SSBP3 PADI4 RPS16 RNF25 GABARAPL2 CTU2 VASP PCBP1 DVL3 CYB5R4 ZNF148 SURF2 GNAI3 KIAA0232 RPL7 PTGDR TAX1BP3 PPP2CA FUBP1 PPA1 NCOR2 PSMD6 MLH3 CTSS PAN2 SLC38A2 RNF111 CAMTA2 LAS1L KLHL24 LPAR5 RELT SPAST RPN2 ATOSB FOXO4 TTC3 MPHOSPH9 HSDL2 NUP98 TRAPPC14 USP9Y RAB33A TP53I11 NARF PILRA NCLN PACSIN2 USP11 MTNAP1 CMTM6 TAF1D FLI1 FCGR2A DOCK5 RPL31 KLHL21 LIMS1 NAGA SMARCA4 FOXO3 RALY PELI3 LRIG1 FKBP15 MAP4K1 NOLC1 NUP93 SRP54 MAPK1 ARSA KIAA0040 NIT2 YTHDF3 NOP58 EXOSC8 BCL3 EDEM2 STAG1 TMEM87A TRAPPC11 RHBDD3 SYNCRIP OPLAH RASSF2 DYNLT1 UBE2B PRXL2A CCDC9 ZNF22 TAF1A MOB3A PITPNM2 PIP4P2 ITSN2 KMT2A GNA13 FCHO2 USE1 PHF21A SLC25A38 CEBPZ CD6 GLIPR2 KDM5C LIPT1 SAT1 ZNF12 MED9 NFATC2 GCA METTL17 GTF3A IFNGR2 ARRB2 CEBPA DPP7 RASGRP1 RBM42 WIPF2 MPHOSPH10 CD7 NDUFA1 PRCP SLC5A6 TMEM181 PRIM2 SEC24A XKR8 SETD1B EIF2B3 DBF4 IP6K1 SUPT16H PEX2 ZNFX1 SPAG7 ZBTB44 NDUFAF4 RASSF4 STXBP2 PIGK TBX21 SASH1 CD247 CSNK2A1 HADHA FLII TXNL4A LRFN4 PLEKHM1 MXD1 C5AR1 CMTM1 RBMS1 NUCKS1 TENT4A LEMD3 PPP3CA RXRB FMNL1 UBN1 PLAAT4 NHP2 MED21 IFT52 WDR11 SUCLG1 MAVS TMEM60 NIN RALB ZNF91 HEMK1 DOK3 PARP1 PGAP3 PSMD2 S100A6 BUD23 KLRG1 SSR1 UST NCR1 GPR27 ZNF746 RASGRP4 IKZF4 DDB2 ADGRG5 GPR160 MYSM1 PKN2 TCIRG1 SIRPA TIGIT TRAFD1 ELL ZFP36L2 PYGM MRPL32 COP1 ZBTB42 TRIM16 SIPA1L2 CEP63 HMG20B NUP205 RBM15B PRKACA POGZ SLC15A3 NAP1L1 TBL1X MBD6 TOP1MT ZNF92 FCGRT ORMDL3 RIPK3 SPATA13 CFAP298 SRM RPS27A SRSF11 OLA1 HEATR1 ZNF580 SIT1 RBBP5 NOD2 SPAG9 RPL11 OSER1 ZNF621 PPP1R15B HECA TMEM140 TCEA2 PYCARD EGLN2 KNOP1 PNPLA2 ZNF396 PPP1CA ZBTB34 NACC1 TFEB RAB5B NLRP12 PROK2 ZNF816 SPOCK2 RPL22 PPP4R2 NAE1 RAB24 CALM3 TBK1 MIDN IFI16 LATS2 RPS3A VEZF1 GSPT1 RFX1 FAM20B PDLIM7 GTF2H1 HEXB PAPOLG QSOX1 CDIPT SDCBP VPS54 RNF130 SUPT7L SCAMP1 YPEL3 DET1 MANSC1 FASTKD3 NUP153 TMEM156 SUGT1 TATDN2 RHOH R3HDM4 ZNF691 RHOA ENOPH1 VCPKMT POC1B SS18L2 PAXIP1 DENND11 SLC9A7 HNRNPK PNN BCKDHB KIAA1586 SIGLEC5 SLC12A6 LY96 SYNJ1 SP3 TXNRD1 DDX18 HACE1 NCF1 PXN FUT7 ZNF292 TMEM68 PDZD11 PSMD5 GPRASP1 DNTTIP1 RNF115 HCLS1 USP36 TRIM44 C1orf35 LMBRD1 ATP6V1B2 PEAK3 PRDM8 ZNF124 MRPS23 SNRPD3 UBA3 DPH2 N4BP2L1 RUFY2 ZSWIM1 IL1RAP TOMM34 PIK3CB SNU13 RPS6KA2 PPP1R18 HIBCH PSMA1 PIK3R5 LYRM2 NEMF SLC26A11 SEMA4A PMF1 KMT2C ZNF195 NUP88 RIOX1 RAB1A RAB11A PUS1 FCHSD2 ICE1 ZMYM4 DYSF SEC61A1 ZNF600 IFRD2 METTL2A BST1 TBC1D9B SERBP1 ITPA NLRX1 STXBP3 RRM2B COX16 RERE GPR107 STK35 GOLT1B MSRB2 VCAN XRCC6 PSEN1 FAM91A1 LEF1 ZNF10 ITFG2 POLR1C TP53INP1 DYNLT3 BDH2 S100Z SEC11A TST VDAC3 MDN1 RPGRIP1L KIFAP3 CCDC25 TMEM59 CCT8 BIN3 SIGLEC9 PRRC2A NXT2 PLAUR MTUS1 ZNF473 NCOA1 SPCS3 RSBN1L KDM7A RPL13A GATAD2A CXCR2 SCRIB RPL27A CHFR SELENOT TRIB2 NCKAP1L LPAR2 DPAGT1 HNRNPH2 DEDD TNFRSF10B TTC19 MFNG OS9 STAT4 CASS4 RPL10A RBM19 RILP CASC3 POGLUT3 G3BP1 SLCO3A1 SLC29A1 EIF5 VPS50 TINF2 FYCO1 RGL2 RNF20 VMP1 SH3GL1 NPM1 KCTD12 EXOSC10 CKAP4 TMEM237 SLC35A1 SLC35D1 UHMK1 TCAF1 PRDX2 SIRPD SLC6A20 CDIN1 ZBTB41 TAB2 STX6 VARS1 GPBP1L1 NKRF RFX7 RPS20 SAMD4B SRXN1 FXYD6 TREML2 KDM2A MXD4 CREB5 RAB3D BSG SDF4 DDX59 RPL15 GPR34 IL6R SETMAR CEP70 PRR3 SF3B1 PRKD3 WDCP ECE1 PTPDC1 PLRG1 USHBP1 FBL RHOB CCT2 TSEN15 RABEP2 MOSMO TYW1 PSMC3 ZNF559 FBXO33 CPSF7 RAB36 ME2 ZNF83 EXD2 NATD1 PAIP2 GRINA GPR18 LRRC61 RPSA RNPEPL1 MARK2 SUN1 SLU7 WDR43 CCT6A MGAT1 USP32 XPO4 SLC7A7 EXOSC9 KCNE3 TBC1D10B ST6GAL1 CARD11 ROMO1 NAP1L4 DGCR6L ICE2 PPP1R16B FBXO25 MRPL22 CRKL GEMIN4 PAK2 NPEPPS DDIT3 ETAA1 SPTBN5 SLAMF6 MED31 PDE7A GOSR2 H2AC6 EI24 REPS2 FBXW8 TRIM27 CSF3R DEXI SAXO6 VPREB3 HECTD3 SDHA NEK7 SECISBP2 TBC1D8B PES1 PARP11 RAI1 CPNE1 SH3KBP1 STK25 RYBP ZMAT2 TRIM59 TARBP1 CSK GPBP1 KCNH8 PBX4 RAC1 LY9 MESD CTBS MYL12B MAL MAML1 STAT5A YARS1 PTPA PYCR3 FLAD1 ZNF347 PPP4C CCDC14 DAPK3

Column: 41598_2017_15221_MOESM6_ESM.xlsx-GlattOut-Unnamed_51
Caption: The constructed network contained 21**5**  Supplementary Table 5
Genes (1444): DRG2 DEF8 ZNF507 SH3BP5L POLD1 OXCT1 DHX35 ZNF410 ADGRE3 UBA2 CCDC39 ZFC3H1 INTS9 DGCR8 RBP7 CTU2 ELF2 DOCK5 PRIM2 BIN2 RPTOR GNL3 SLC43A2 FAM120B MIDN TPM2 IQSEC1 TMEM87B SPPL2A VASP FAM120AOS LPCAT2 ZFYVE16 RPL23A ZNF354A KIAA1191 SLAMF6 RPS27 SNU13 FUNDC2 SIGLEC8 LTN1 MRPS2 TMCC1 SPOCK2 PGM2 LGALS12 CPNE1 PPP1R3B PLEK NCOA6 YIPF3 FDXACB1 SCAF11 TNPO1 STAT4 NFATC2IP TMEM71 RBL2 CRLF3 SACS NEMP1 ZNF546 DDX19B SRSF3 CD55 IL27RA PAK1 TKTL1 CD46 YIPF1 OLA1 POLR3D UBA1 ATP6V1A EXOC2 SLC41A3 TBK1 DPP7 MARK2 MTR PNPLA8 RBBP7 ZNF578 RTN3 P2RX5 CAB39 IL1RAP NOB1 PACSIN2 PPP3R1 BLMH GTPBP4 PSMA5 SH3GLB1 HAUS4 SSR1 CTLA4 UNC119 RASSF7 NCR3 SLC38A6 ZEB1 SDAD1 SCAF1 CELSR3 KDM5A SDCBP WDR31 INPPL1 GCSAM RAB5IF ZBTB4 PPAT BANP ZNF17 RPL23 ZMAT2 RILPL1 RPUSD3 PTP4A3 TUSC2 SH2B1 ECI2 ZNF823 TIGD2 KIAA1143 BAZ1A POLR2K DET1 KCMF1 TAPBP NAA15 LACTB KIDINS220 HERC4 AREL1 LBH NUMB VPS8 SBNO2 MED23 GPR82 OBSCN MTRES1 POLR2C KDM5D NDRG3 CTPS2 PAFAH1B3 RPL38 ZNF248 HEMK2 ZNF714 S100A6 GRK6 NR1H2 PGK1 SAV1 ST6GAL1 CLIP1 TMCC3 KIF13A GABARAPL2 HRH2 MGAM STK40 SCPEP1 ZNF641 MRPS18B SUSD6 COX10 MAN2B2 ZNF76 TOPORS EMG1 PHGDH MESD PHB1 SLU7 VPS13A TSEN54 PREPL LPXN NRBF2 LSP1 CUL2 KIF21A ECE1 S1PR1 SLC25A30 TRA2A NT5C2 PUS1 DBF4 TLN1 INKA2 MLF2 RECQL4 BROX YPEL3 HPS1 NEMP2 WBP2 FAR1 MOB1A SLC25A38 ESYT1 CKAP5 MRTFA PRKAR1A RGS14 RPL32 ZNF510 CCDC9 KRABD3 WDR75 UBXN2A RPRD1A ZRANB2 SLC6A6 HGS LRWD1 EDEM2 ZNF267 RYK TRAF7 PLPBP DGCR2 SSRP1 SLC25A5 PIN1 MRPS12 SCRIB PPM1A ZNF345 MTA2 TBCC CFAP97 PROSER1 PNRC2 NFIL3 SMYD2 GCA ZNF420 PHF10 SMARCB1 FCGR2A ZNF540 SLC22A1 METTL16 NANOS1 KRR1 ROCK1 ARHGAP27 PLPP6 CXCL16 DEDD2 ZNF285 SCRN3 KTI12 PEAK3 FBXO21 TMEM43 PTPRCAP PGD UTP14A HCAR3 GOLGA6L9 TOR1AIP1 RARS2 PTPN4 SAMTOR GOLT1B RAB11B RPL17 PFKL ELP3 SF3B5 REXO2 IPO5 ELOVL1 ETAA1 KDM7A KLF12 NONO GIMAP7 UBE2B LIMK1 ZGRF1 NIBAN1 TOM1L2 PGLS MYO9B PTPRN2 SLC44A2 TXNL4A DNAAF10 RCBTB2 DYRK1A RXRA SCD LMBRD1 NUP98 RAD51C PLCG1 TSPAN18 REXO1 MAPK6 PSMA3 SLC35A3 TRIM8 RBM23 PACS2 RC3H1 PRDX1 TGFBR3 SMARCA4 RPS4Y1 BNIP2 POP5 SKIC3 CERT1 FRAT2 PELI2 TMX4 RPS2 FANCM KDM3B YWHAQ RPS4X SP3 TNFSF13B LARS2 CPLANE1 PDHB GPATCH4 DNAJA1 CHMP1B RNASET2 NFAM1 SH3KBP1 SSR4 RNF130 SLC39A10 BEST1 PSENEN LYST WARS2 TRERF1 CEP57 MAN2A2 RRM2B ITPR3 PTCD3 PXK GPS1 HINT3 TSLIG1 MPG PCCB ENOPH1 NEK7 RAB24 NIP7 DCK RGS10 PRPF19 DOK3 COMMD7 MNDA RPL18 MAK16 UCHL5 BTRC DIP2B ERCC5 IGSF8 CRK NADK BIN3 SMAD3 RASGRP1 C18orf32 UBAP1 KCNE3 UBR2 PASK SDF4 RREB1 H3-3B RELA SLC25A43 UAP1 RAB37 TRIP12 GTF2H4 LMLN SART3 FARSA RASGEF1B GAB1 EPRS1 SNRPD1 ZMYM4 SLC15A4 SGSH MBD2 COX11 CEP290 RHOA RASEF NAE1 RPS6KC1 PIK3R4 MFSD6 ZCCHC10 IDE NDUFV1 RAB11FIP1 RABEP1 SEMA4B NOC2L DCAF1 DHX9 PCID2 MDH1 POLR2D TMEM109 GNAI2 MAP3K5 FFAR2 MIEF1 RBM5 FAM162A RAD21 CDKAL1 ZYX ZFAND3 SPAST KDM2B CSF2RA PLAUR SP2 FAM53C VAMP3 TNFAIP2 WAS KLRK1 GGA2 PHC3 CARNS1 YIF1A CCDC91 ZNF22 RPL22L1 CTBS RTTN NPEPPS VSIR DDX50 FBL ZNF628 USP19 PFKFB4 PIGW MIA3 SUN2 GFER CYRIA EXOSC10 PHKA2 SIL1 ZNF276 PRPF39 HNRNPAB CPAP PYGL DROSHA PLEKHM1 SLC20A2 PCSK7 NKAPD1 TRNAU1AP GSTCD LYN SNCA TMEM181 LRRC1 IRAG1 UNC13D QPCT CEACAM4 PAIP2 TAF9B FLOT1 OSBPL10 FNBP4 PHF20L1 CGAS CDC34 FAM20B NECTIN1 NUMA1 FOXJ2 DDX24 TMEM106B GSS SPATA2 TPCN1 MAP1LC3B2 ZC3H12B MAPK14 ZFP36L1 RC3H2 CTNNBL1 NKG7 PBX2 SELL TULP3 CXCR4 SPECC1L SCAPER ZDHHC5 NTAN1 USF1 NCLN C17orf75 UBTD1 R3HCC1 TNFRSF1A MTREX SCMH1 SNRPA SIPA1L1 DPH7 NMNAT1 CSPP1 USP9Y TIMP2 ZSWIM6 SP4 SRGN ZBTB34 PSMC2 DYRK2 SLC4A7 SRPK2 SNX22 GPBP1L1 KAT8 CARD8 TMEM33 RAI1 MXD1 ZNF672 FAM171A1 PHIP LYRM4 UBIAD1 PPP1R18 TTC3 CMTM1 ZNF439 IFNGR2 CKAP4 PHF23 C8orf33 IL17RA VARS1 PDIK1L DNAJC10 MYO1F SQOR SLC38A9 RSAD1 ZFPL1 CEP85L GLT1D1 ZFP62 MKNK2 DNAJA4 PYCR3 ZNF827 DYRK4 TMEM205 RNF125 OSBPL9 DPH6 STRN4 SRSF10 POGK RUFY2 CHIC1 SLC16A3 MYD88 TECPR2 PHF13 IL5RA MSMO1 SEMA7A RAB7A VCPIP1 RP2 RPL15 DDX3X QTMAN PNPLA2 EML5 TOMM20 YWHAE HMBS MIIP HPCAL1 ZNF514 TLR1 RPL3 MEGF9 VMA12 NEU3 WDCP SLC15A3 YIPF4 SYF2 IKBKE CEPT1 SMPDL3A UFL1 SLAMF7 CRBN LCK RPL10A MRPL49 SPEF2 SIPA1 THOC5 RAC1 ITPRIP NUAK2 SRSF8 MBD6 VMP1 RPS3 SASS6 TSC22D4 WDFY3 KLHL21 TNNI2 RAB2A NDOR1 KAT2A RASSF3 SPATA13 SDHC PEBP1 TMPRSS13 LSMEM1 GAB2 MSH2 TALDO1 RAD50 NFATC3 SPNS3 TRIM59 SMCR8 SIRT7 MAEA PHF3 PPP1R8 PTPRE ZCCHC14 TMEM219 PRR14 NIPSNAP1 NRIP2 NUP88 SLC25A19 SRPRB EVL FBXO30 MAML1 STAT5B PIGK SPG21 USP16 PRKAR2B BCKDK HEATR1 CEP83 KPNB1 METTL3 RAB22A TRAF1 CXCR2 RGS2 PPP1R12A CDC50A KCNQ1 SHPRH PRRC2A ZNF426 RANBP10 TUBA1B PAM UTP20 NUP35 CHIC2 CUZD1 SKIC8 TUT7 LRG1 BTN2A1 KLRD1 FURIN HBP1 NUP214 BUB3 TRAPPC6B MDC1 LILRA2 SLC25A45 ELP4 GALNT12 MAP7D3 ELP1 SYNGR2 RPS6KA1 CEP70 ZNF146 INPP5A RCOR1 EPHB4 ATG16L2 GRK5 MAP2K3 GTPBP8 DUSP12 UNC50 TMUB2 SLC1A7 CXCR1 SMNDC1 MTMR9 TECPR1 CHUK VAMP2 UBE3A SPI1 ROBO3 SLCO3A1 ASAP1 GIGYF2 CDC25B PPM1G ZNF792 SNAP29 MTMR3 RNF11 IL1R1 PCTP PEX3 DBNL SSX2IP SURF2 PNN LANCL1 PHTF2 KLHL2 SREK1IP1 KDM6B ISG20L2 RNF169 TSPYL2 GLIPR2 PINK1 DENND5A SEMA4F TOMM70 S100A9 GABARAPL1 OS9 PATZ1 TDP2 MCM3 ZER1 TBC1D22A ZNF529 MPI WDR3 SDF2 STX11 RAB4B NUP210 SLC39A11 LPAR5 NEDD9 RARG HK3 FAM120C PXN TLE4 PPP1R15B PLEKHF1 TARBP1 PELI1 C18orf54 HADHB PSMD9 TMEM81 ZNF846 RPS10 HPS4 PMPCA MTLN PIK3R5 PRDM8 OXSR1 NSRP1 RPL30 MAP3K4 NUP205 SUMO3 SLC7A11 IBTK TXN KLRG1 PHC2 TMEM94 SHISAL2A SLFN13 SRPK1 SMG6 ACKR3 SERBP1 REPS2 PNO1 RAB11A TLE3 RFXANK PIGM SLC39A9 UBE2W ZNF467 MAP3K20 SIK3 TIMM23 WDR91 GDAP1 STARD3NL RAB33B LYRM2 PRKCI POM121C TAPT1 CCNDBP1 RNF111 ZNF320 VPS45 LIN37 DNAJC21 YES1 GLUL RBM26 SMOX NFKBIZ SETMAR COPS8 MYL12A TBC1D3H DNMT1 EGLN1 PTBP3 ZBTB7B STX10 XRCC6 KDM4B TMEM116 DHTKD1 FEM1C GPAA1 TNFRSF1B PPP2R2D FLAD1 SLC25A11 CSNK1D CHMP2A CREBBP SLC9D1 RPL5 MAP1LC3B NDUFAF4 LMBRD2 SPRYD4 CMTM2 ZNF142 RPS20 IARS1 LTBP1 MTRR SERTAD2 PARP4 STX3 ZNF274 ZNF518A USP48 MRPL43 RAD54L2 ZFX DOCK8 RNF145 R3HDM4 TRIP4 MTFMT OSTM1 POLR3E NME2 XKR8 RPP38 CFAP410 NUCLEOLIN PXMP4 SEL1L ZNF775 TYMP SCCPDH TRAF5 TRMT11 RAB35 NUCKS1 TIMM13 HNRNPH2 CPT1C ILKAP RAB5C HARS1 H3C4 THUMPD1 MTUS1 DENND11 OSTF1 CETN3 NRAS R3HDM1 IL1RN ITK RIPK1 IDS TNFRSF4 ZBP1 MSN RAB8B TSPAN4 RPL13A SF3B1 NRBP2 TCEA1 TFEB SPAG9 SLK EIF1AY PRDX2 MKI67 SYNCRIP SUMO2 ZNF821 RNF149 MBOAT7 DICER1 USP32 TOX SMARCAD1 QKI PKN2 RAB11FIP4 ZMIZ1 TTLL4 TOMM34 RPIA TMBIM6 NCBP1 TRAP1 EFHD2 RPL21 SNN PMPCB GZMM PAK2 ZNF649 NUDCD3 EIF3I PRDM2 SDHA ZNF7 NAP1L3 FBXO25 ZNF292 PRKD3 PIGA ENTPD5 MRPL3 LETM1 MRPL47 HMGCS1 DNAJC3 CIAO3 NLRP12 TRIM25 RB1CC1 SSBP3 RPS23 TM9SF2 ICOSLG RNF115 ZNF518B MKRN1 NGDN CCNJL INMT LDOC1 FMNL1 TMEM229B TCAF1 IFNGR1 RERE HSBP1 MARS2 PPP1R15A DCTN4 DHX34 TDRD9 PIK3CD ZNF91 SIDT1 RAB5B CFAP58 CTNNA1 IP6K1 GALNT3 RPS6 NLRP1 NSA2 HCAR2 IFFO2 IL21R MGLL MIX23 NCF1 USP1 ZNF880 RPL29 OSBPL2 RNF126 ZNF26 NCBP2 IKZF4 THAP6 ZFP30 SS18L2 ZNF782 YTHDF3 TMPO STAT6 XPO4 MCF2L LDAH TMEM186 GATAD2B SIRPB2 MPP1 ITPRIPL1 PRKCD CD53 EIF2B1 PIK3C2A RNF24 PRKCH RPS12 UBN1 MPPE1 RAB32 SRP68 EXOSC5 ZNF318 CD7 ITGB7 ZNF136 NKIRAS2 SETD7 SRCAP COQ10A KAZN NUP54 HNRNPA1 TECR ZDHHC18 RASSF2 XPOT LPCAT3 GPA33 ZBED4 NUFIP1 EXD3 TBL1X CUL3 FYCO1 ZWILCH LMBR1L LAMP2 SNRPD3 N4BP2L2 NLK ZNF84 KRI1 RPL26 UBXN8 ARRB2 FCHO2 SAMD8 GDAP2 RFNG ZKSCAN1 NKRF RARA TNFRSF10C RFLNB DDX47 IQGAP1 CDC5L USP5 IL6R LY96 TRPV1 PCCA SHLD2 TBC1D4 HCST GIT2 KNOP1 PIP4P2 UHMK1 PMS1 RPLP1 ZC4H2 CAMKK2 BSG CWC25 FLII CRY1 ERAP1 MKLN1 NOL11 WNK1 MAP3K3 USP9X RBMS1 HABP4 SLC9A1 GMIP TMEM140 ELK4 MAPKAP1 TFDP2 SNRPB PPP4C ZFP14 KIAA0232 MAP3K2 FNIP1 NOLC1 USP28 UBLCP1 SLC19A1 UBE2R2 NBR1 ZNF785 SOD1 SMPD3 GNAI3 TRIM38 GNPTG MRPL45 MALT1 FCGRT SF3B3 MAPK1 TMEM106C NDEL1 EIF2B5 EIF3B PDGFD ZNF106 VPS4B RGS19 SNRPD2 PEA15 RASGRF2 MED13L TPR PSEN1 TSEN2 LDHB CCT2 PTPA MCCC1 PLPPR2 ELOA MED13 JMJD6 GSDMB AIRIM STRBP LIG1 CAND1 NAIF1 STAT3 RAB1A U2SURP ULK1 IMPDH1 CROCC PPP4R1 MAP1S NAT10 EP300 CYRIB NCF2 CD200R1 PAQR6 RALGAPA2 PNKD PRKACB RAF1 RANBP1 ZZZ3 CMTM6 HINT1 ATAD5 PTPRK GPATCH2 MAST3 SLC38A1 DEDD MTG2 ZNF746 GBA1 GMFG FMNL3 NUTF2 KMT2E NATD1 CSTF2 RBM19 RILP MPZL1 PALS1 RNPEPL1 TFRC SLC9A8 CCAR1 STXBP2 RPS15 STAMBPL1 PSIP1 BICD2 TBC1D2 LYPLA1 DUS1L MYPOP RASGRP4 WDTC1 UBXN2B SDC3 RHOG RPL34 PAFAH1B2 NUP58 FIG4 GATD3 TFEC ZNF124 RIN3 LPGAT1 POGLUT1 BNIP3L RTN4 SHOC2 CYP2U1 PEDS1 SH3BGRL NCF4 NUP37 SLCO4C1 CDC7 PPP2R3C ICE2 VPS54 TXLNG DPH2 FBXO4 SLC44A1 MPRIP CWF19L2 RAB36 TOR1A MOB3A HGH1 IRF1 TXK LAPTM4A NMD3 PPP3CC SAMD4B CROT SOS2 SIRPA SNRPG FCMR SLC71A1 CSF3R RIC3 TMEM59 DCAF17 CLEC4D SNRPC DGAT2 EIF4E3 SUPT5H SUMO1 FZD2 USP47 RPL24 PIK3C2B TTN FAM133B OSBPL11 HSF2 FUCA2 RPS27A DENND3 G2E3 MACROH2A1 UPF1 VAV1 PRR5L MRTFB WWP2 NAA25 CBX1 PDCD10 WAC LRP10 PTEN PITRM1 TRIM68 FBRS IST1 WDR44 TMEM223 LRTOMT KLF8 PRDM15 CLIC1 YPEL5 RORA MTF1 JPT1 SLC25A36 METAP2 WDR41 POLR2E NUMBL VPS52 PTDSS1 SUPT4H1 SLC9B2 SF3B2 USP38 ZNF516 PDPK1 NAGPA RAP1A RPUSD4 ATXN7L3B CPD PTGS2 STAG2 CFAP298 LETMD1 TFE3 SEC14L1 KDM5B NOP58 PPP1CA RPL7L1 GPR146 SCYL2 FOXO3 SMARCA5 NDUFV3 RPS27L TMEM138 TANK SP1 MSL1 GOPC GEMIN2 HNRNPR WBP4 TAB2 MARF1 NPM1 HNRNPK TAF11 PLBD2 FKTN POC5 NUDT5 OSER1 COX18 SART1 HDDC3 PREX1 LIMK2 KLF2 IL23A PLXNC1 SLC40A1 ORC5 N4BP1 COP1 STK39 JDP2 VCAN RCN3 NEU1 OLIG2 SRP54 RPS16 GORAB LAT RELL1 LBR NOTCH1 SEC11A
